Paper: PMC7765024
Source: Rummagene, which extracts columns of genes from supplementary tables. Genes are given as human symbols even where the study used another organism, and not in the table's order.

Column: ijms-21-09500.nxml--SALS
Caption: of patients (Figure 9), some shared features related to KEGG and GO were reported (**Table 2**)  Shared enriched KEGG or GO terms among SALS and AD patients. In the first column the term is reported; in the columns relative to each disease the genes with the highest fold change involved in each term are reported, in green those up-regulated, in red those down-regulatedITGA2BF13A1NCF1ITGA2BNCF1VCL
Genes (5): A2M ADCY9 MPV17L RELA SMURF1

Column: ijms-21-09500-s001.xlsx-AD_DE-Unnamed_0
Caption: Click here for additional data file
Genes (15): CEBPZ F13A1 HCK ITGA2B NCF1 NDUFV2 PYGL RPL29 RPS23 RPS5 S1PR1 SPOCK2 TLN1 TYMP VCL
